Paper: PMC7249855 (part 1 of 3)
Gene lists read by software from the paper's tables and supplementary files (Rummagene). Names were converted to human gene symbols, whatever the organism studied; row order is not kept.

Column: Data_Sheet_1.xlsx-Supplementary_table_1-Supplementary_table_1_OS-related_genes
Caption: platform (GPL22286). A univariate survival analysis was performed, and we identified 2,438 OS-related genes (**Supplementary Table 1**)  Click here for additional data file
Genes (2050): ATG2B, TESK2, POLR2J, IGDCC3, MPHOSPH9, NMRAL1, STX2, PLCXD1, COX10, N4BP2L1, ARPP21, PLPP5, TMEM190, EDA2R, SLC9A5, AMZ2, SEPHS2, ZNF329, TTYH3, NSMCE4A, PCDHB10, MKLN1, NDNF, CCNL1, NECTIN1, TRAPPC6A, INTS6, WRAP53, CELA2B, CCDC136, SCML4, NME3, CLDN17, GBP2, PELP1, ATXN7L3, SLC9A9, KCTD8, CHST14, EXT1, AP1B1, C16orf89, SVOP, ZNF674, SPOCK3, SFMBT2, DCAF15, OBSL1, SLC35F2, HEBP1, PAQR3, KCNH4, TRAPPC1, TIMM10, TSC22D3, LAMA3, CTNS, U2AF2, KANSL2, ERVMER34-1, PDE6H, GPAT3, SEC14L1, AMPD2, CEP250, SH2D3C, TFIP11, KLF10, VIRMA, NFS1, TACC3, PCDHB9, GALNT6, COL18A1, MCF2L, ENTPD6, LRRC10, PEMT, ADAMTS15, ABHD3, ART3, KCTD11, SHISA3, CTPS1, NOL11, SIGLEC8, VSX1, PPP1R1C, OPN1SW, NEK4, EFCAB13, OR2B6, NUDCD1, MED8, FAM204A, CYB5R1, BNIP1, RNASE7, H2BC3, MTFR1, RPL39L, ADO, AXIN2, CENATAC, RPS6KA5, NSUN3, P2RY1, ATXN2, SEMA3A, UBR5, RAB40C, XKR6, SULT1A2, NLGN2, RBM15B, COLGALT2, PRRT3, RPS19BP1, SGMS1, EBNA1BP2, PUSL1, C1QBP, RAD51B, ARFGAP2, RAB3GAP2, TBC1D30, YIPF7, BCCIP, LSMEM2, PCGF1, RAF1, PCSK2, SLC10A2, GATA3, HIPK4, NRP1, FAM227B, SPATA6, PCED1A, AQP3, DGKA, UGT2B15, YWHAH, SIRT6, TMEM150A, GPS1, SEMA3D, UNCX, TLE1, DNAJC27, DGAT2, PRPF8, CHST7, MAP3K4, SASH1, JCHAIN, CEP162, ASB10, MPV17, RNASE1, TBC1D8, CDH5, ZNF429, NUP85, SRR, TRIM58, CFAP70, VEGFA, SLC9B2, EEA1, PZP, PDE2A, NFKBID, KIAA0825, TLCD3A, EIF1B, ATPSCKMT, KLHL15, IFNGR1, CPEB1, RAB9A, CHORDC1, ADRB2, GKN1, PLCE1, USP51, HMG20A, HHIPL1, CREB3, HDGFL2, USF1, TMEM38A, UPK3A, BEND7, ADA2, KCNF1, PAPOLG, ENTPD8, CCDC167, RNF10, WDR37, SFXN2, RNF167, ADAM18, SLC30A1, SLFN11, C11orf42, CCDC9, C7orf33, HBM, CSAD, SLC2A7, RBKS, ZFP3, HUNK, WDR13, UBE3C, PITRM1, IARS1, USP32, NPY, USP45, PDPR, THSD7A, TCIRG1, IFNA13, ACR, ATAD2, SSRP1, PRF1, HAUS2, CCND2, EFEMP2, POTEC, GPER1, EMID1, KIAA1755, REEP5, ZNF133, RGN, ZBTB22, ELFN1, CCDC22, FABP3, CCNI2, KLHL20, DRC3, TBCK, H4C1, SHBG, BCOR, RSRC2, LIG1, WDR41, KLHDC8A, RCAN3, MRPL20, LRRC34, ELOVL1, ZNF233, GSTM4, FASTKD3, HGS, NPR2, H2BC1, CLHC1, KIAA1191, KRTAP19-8, KIF5A, LRTM2, ATG12, SAMD9, MAD2L1BP, NUP205, SHISA7, HFE, RSPH3, TOMM22, AKAP8L, MCRS1, LFNG, HLCS, RPGRIP1L, ATXN10, CTDNEP1, SMPD3, ABCD4, H4C4, MARCHF4, PAX3, YWHAG, RNF169, C16orf78, KLK3, OSM, ZZEF1, CEMIP, ZNF541, NKPD1, EYS, TOX3, MOSPD2, FAM81A, CEBPE, CD47, TRDMT1, MTFR2, OTP, SHMT1, SGPL1, M6PR, ZC3H3, RPL15, HERC5, IL17RB, NR3C1, ACOT4, TRAPPC2L, TRPM5, OTUD1, C14orf39, SPINDOC, ZNF479, DAP, GPD1L, PSORS1C1, CNKSR3, BCL3, LYPD1, MACROH2A1, PRDX3, CCNF, TMCC3, ITGBL1, KIF13B, PCDHB14, ORAI2, MEGF6, CDV3, TCF20, CLCN4, CNNM2, ABHD10, KCTD17, ANKFY1, CCDC158, TBPL1, CCDC175, PP2D1, ADGRD1, PFAS, SRSF3, MYL1, TEKT3, BMP6, COX7A1, FKBP14, EZR, HCRT, SLC38A6, DNTTIP1, CA14, MAF, GAS2L1, RGP1, H2BC6, MYO1H, NOS1AP, KRABD5, GORASP2, SPRR1A, USP2, C1orf50, BAIAP2L2, RHCG, B3GNT4, ZDHHC7, VEZF1, PSMG3, HMGCR, GARIN2, MVB12B, HRH2, TLE5, PYURF, ACADVL, AMOTL2, CORO2B, IGF2, ABL2, MAGEL2, NFU1, SMARCD1, THAP1, AIM2, NIPSNAP1, AP1G2, TRMT10B, SNIP1, PIWIL3, FAIM2, STK32A, RP1L1, GSTM5, RASGRP3, FAM81B, MUCL1, DNAJC4, AGO3, TEKT1, LCN8, COMP, PTRH2, VWA5A, ZFP2, CASP2, SLC5A2, ARHGAP36, RBCK1, PCDHB13, TTC3, HACD3, ARHGEF25, COA6, ACBD5, DELE1, ARAP3, CHSY3, TRIM17, MLEC, ADGRF4, FANCE, PALS2, LEO1, PSMB2, HS2ST1, HSP90AA1, H2BC17, PRPF3, ERO1B, NUDT16, DPH7, GEM, SIGLEC12, SLC22A23, OCM, TAF1L, TCAF1, ILF3, SRPK3, TAF3, ZNF362, FOXN3, PTPRN, MCF2, RILPL2, CABP7, ZCWPW1, NYAP2, PIGL, ATE1, KLC2, EIF4ENIF1, STX8, LRRN3, IFNK, DCAF4L1, RASSF3, IDI2, ZNF792, TRAPPC3L, NRBF2, CNNM4, C19orf67, DPYSL2, NAALAD2, TDRD9, CCDC12, OR52J3, CYP26A1, TPH2, ARGFX, STK31, ZNF556, SACK1E, PPFIA4, PPP6R1, EIF2B3, ARID3C, ARPC5, KAT6A, FRMPD4, PEX11A, NFYA, NOCT, TBC1D9B, GSDMC, CUL1, GXYLT2, FBN1, FUT8, TVP23B, ALDH3A1, VCPIP1, HSF4, CNN1, SPDYE5, POLR2K, LLGL1, ZNF707, WDSUB1, QSER1, ITPKA, ABLIM2, DSE, ASB12, TMEM98, CEP89, JAZF1, MPDU1, MRGBP, TMEM160, THNSL2, SPMIP7, RPN1, EIF2AK3, TAF5L, THAP9, SAV1, CLMB, HSD17B7, ZNF771, STK11IP, SPANXN3, IGF1R, OR10G9, AGRP, BOD1L2, ZNF232, HCFC2, SLFN14, FURIN, LIPG, GPC3, ATP5F1B, ZNF473, POLA1, ZNF431, KRTAP19-5, USP43, SLC13A2, CRIM1, USP12, AKT3, ZNF43, XKR5, NMI, MGAT4B, MR1, ZNF804A, SLC30A2, DAOA, KBTBD8, ABCC4, NDUFB2, GLOD4, ALYREF, GALNT1, STK26, LRRC59, UQCRQ, SH2D2A, MCU, ZDHHC6, NXPH4, FZD7, LCOR, MPDZ, APH1A, LPAR5, KCNK15, STXBP5L, CCNY, IL17RC, OR10J5, RBSN, SEC24D, ZNF85, ADGRG5, NET1, CHTOP, AMH, KDM4A, ANO2, FAM9A, LAMB3, ACTR5, AKAP7, NME5, SRSF2, ST7L, VSIG10L, PDE6G, TCF19, IL19, PSMD6, EXPH5, FBLIM1, SMAD9, CLCA4, DNAJC15, MYBBP1A, DIPK1C, TTK, HECW1, MAX, MMP14, TAS2R5, SH3GLB1, SUGCT, SLC25A52, PRC1, GOLGA3, PLCB2, ZNF843, FBXO41, PPP1R36, AMT, RPS6KL1, POPDC1, PCYT1B, CHRNA9, ATG4A, ASCL4, SCO1, TMEM121, EYA1, KRTAP19-6, TDP1, NDST3, TG, PHTF1, ZNF614, FAM168B, ARL13A, CACYBP, TMEM245, KLHL35, ARL5A, GPHN, SLC13A3, MORN4, PPP2R5D, FASLG, TANGO6, MAPK1, ZMYM2, LMNB1, CYTIP, GCM2, RGS19, SMR3B, LYSMD1, CDPF1, ZNF569, XPO5, PTCH1, CLDN11, TMEM120B, PSPH, PRIMA1, ZUP1, PROM1, CYRIB, PIM1, DNMT3A, UFSP2, TSLIG3A, PPP1R15B, CNOT2, LRIG2, PMEL, AKAP6, TRPM3, RP1, ATP4A, CCR10, NDUFB9, FZD2, AOPEP, SERPINA11, DCP2, BRMS1, RIOX1, YEATS4, WWC2, LBX1, DOK4, PABPC1L, ZNF106, DCTN2, ETFB, LMO1, FSCN2, PNLIPRP1, PHLDB3, UAP1, GABRG2, ZNF71, UBE2J2, USP3, CNOT11, GABRR1, GNG5, SV2B, HSD11B2, PTPRK, GPR161, TINAG, WBP1L, MCRIP2, ZSCAN2, ESPNL, CLN3, GHRL, MBOAT2, CUEDC1, ZCCHC13, ZNF33A, KRTAP5-2, CSDC2, ZFAND3, RIC3, TPTE2, MIDN, BRPF1, HOMER2, MCEMP1, C15orf61, ZCCHC12, ACSL3, FBXO4, TAF4, MAP6, COIL, PCDH10, PLXDC1, TCEANC, SPATA6L, FKBP4, DCP1B, CNTNAP1, UQCC2, PUF60, PRODH, P2RX1, LPGAT1, ARRB2, TLR5, RBM47, RPL37, FAM180A, KARS1, OR52I2, H3C6, HELZ, MUC21, SYNCRIP, RNF114, MRPL18, PRPF19, ZNF114, EDIL3, PBLD, PPP2R1B, DAAM2, CYFIP2, ISG15, BZW1, RCBTB2, TEX101, GPR37, KIAA0753, OPRL1, CSN3, FAF1, TGOLN2, HERPUD1, GALR1, CLMN, SLC2A11, RBP5, OAT, TTR, OR1D2, FCHO2, WTAP, HSPA4, SLC30A3, ZNF514, ZBBX, C1orf35, GPBAR1, KCNMB4, CRY1, GALNT9, IGHMBP2, TMEM252, ACAA2, FBXW10, DRG1, APLF, IL18BP, PLN, MAP3K12, ARPC4, KCTD1, C5, DISC1, TIMM9, NBPF3, YY1AP1, WNT5B, ARID2, DMBX1, SV2A, DPP10, DERL2, CCDC88B, NOAZFP, LRRC58, GRK1, DHCR24, ZNF646, SRSF8, MMRN1, CDYL, H2BC4, HPGD, GAS6, RORC, RGL1, C5orf52, METTL27, PCOLCE, UBE2M, NFE2L1, PMCH, SOAT2, TCN2, ALLC, ABCC8, USP53, DHH, KIFC1, MRPL14, YARS1, TOX4, NTRK3, NAV3, HS6ST1, EEF2K, SLC8B1, GALE, PRR23B, CYP4B1, TFCP2, CCNB1IP1, COA4, ETFA, MAN2B2, DYNLRB2, LDLRAP1, AP5B1, ZNF775, CELF5, UBE2NL, XYLB, CDC42SE1, SOSTDC1, PPM1G, SELENOW, RAMP1, MARVELD1, CLPB, UBC, OR5B3, ARSD, HRAS, CDCA8, SMG1, MLX, FOXO4, ZBED4, SCEL, CYBA, NUP88, NUFIP1, CCDC17, ZNF335, DDO, SART3, TMEM130, ZFTRAF1, CCDC196, GGA3, PHC2, SCN8A, SPINT1, CA11, RLN2, ITFG2, CMIP, SYT14, RECQL4, CYP2C9, PRKAR2A, TSGA13, SPOUT1, RAB7B, HES6, XAGE5, YJU2, BANF2, RHAG, ECH1, TTC38, BOP1, TOMM7, E2F2, GOLPH3L, CCDC137, ESRRA, SEZ6, RTN1, CEP85, OTUD3, RAB35, GOLM2, ENTPD5, MDM2, TP53, H2BC14, NHLRC1, SH3YL1, KRTAP13-2, MTNAP1, REX1BD, DCD, SSBP4, IER5L, C10orf120, HOXB3, PEX5, THNSL1, ALS2CL, OPRK1, DIPK1A, IL31, HSPA8, BPNT1, BPHL, CALD1, PTPRN2, POLR2D, PARP16, LRRC75B, FOXP4, GLCE, ANKRD40, ATXN7, CGNL1, IRF4, TTC19, EXO1, R3HDM2, FZD5, NTSR1, TCEA2, MAN2A1, NCBP3, REC114, GPSM2, STKLD1, ACAT2, KSR2, PHLPP1, MEST, ILF2, OR4F6, BOK, KCNK7, GHSR, MKRN2, GNGT2, GLIS1, BPIFB1, NAB1, TSR1, PLD2, NKX2-6, MMP8, TBC1D23, B3GNT2, CLEC2D, ARHGAP9, ZCCHC10, CLP1, HMGXB4, KIF18B, TM4SF5, C20orf96, PKM, ERAP1, TSPAN9, ZNF200, BDH1, LOXL3, STARD4, FLT3, GAL3ST3, PHF20L1, SMARCA4, IDO2, SARS1, LRRN1, ALK, AASS, BNC2, AKAP4, OCM2, OR51L1, UPK2, ATP6V1H, CA1, RBMX2, FSCB, ATP5MJ, GANC, RNPEP, APLN, TACC2, TMEM45A, DPH1, SYNE3, CLSPN, FIBP, ARF1, CCNT1, VPS53, TRIM29, PSEN2, PGCKA1, SUPT3H, AMER3, SHH, ANGPTL8, DHX33, ZBTB24, SASS6, CD69, KCTD21, C1orf216, COX7B2, DEDD, TAF1, LYLDT1, MRPL52, CASP3, USP22, LCE5A, LRP11, FCHSD1, GPR152, RPAIN, POTED, OVOL1, ZRANB1, CS, SOX11, HNRNPCL1, ZNF224, GMIP, LBR, KCTD19, SLC12A7, NCBP1, ATP1A3, UBQLN1, TMEM72, TRANK1, LRRC49, IDH3A, CHMP2B, NMNAT2, PLEKHF2, PTPRF, B3GALT6, ZNF75D, PICALM, LENEP, SPPL2B, ARRDC4, KASH5, CA2, TEP1, DACT1, ATPAF2, WRAP73, HP1BP3, HLA-DRB5, CEND1, NDUFB6, TUSC3, MICU3, CALHM3, PLPP6, B4GALT2, PLAG1, OTX2, NEK8, PDCD11, GOLGA7B, ATXN7L3B, ACOT8, BLM, ASAP3, ABCG5, TECPR1, RIPPLY3, RRAGD, HAX1, PPARA, DMD, ABCC12, IL17RA, CDH6, DHRS12, SPMIP11, CRK, PNN, SPDYA, SLC49A3, APOA4, FOXG1, CTSO, PTPN1, CD247, SLC33A1, OR9G4, HECTD3, GNMT, KRTAP20-1, CST5, KRT38, RPGR, NUDT6, RAB3B, TACO1, GRIN2D, SNUPN, TMEM107, GPATCH11, LRRC8A, SEMA3C, KLK6, SLC4A8, LIAS, DEFB124, PRLH, SERPIND1, EIF2D, HID1, CNTD1, ELP5, P2RX6, KRR1, YBX2, GJD2, PLA2G4E, RAB6A, C4BPA, OR13C5, RANBP17, CA12, PHYKPL, H1-5, MAP3K3, COX20, CT45A10, NUDC, ZSWIM6, CCDC125, ASB5, H4C13, ST3GAL2, ISL2, PRRX1, RABAC1, H1-2, TPST2, RPL26L1, MGST2, DMBT1, SPRTN, ALKBH3, CUBN, SPRR2A, SESN2, PLCD4, CSPP1, SLC7A4, ZNF586, POLG, ZMYND11, TOPAZ1, CLEC11A, HNRNPF, B4GALT1, NINJ2, RHEB, DACH2, PYGO2, ABCD2, SMG6, SLC38A8, PTP4A2, ATF7IP, NOC4L, GLDC, BAHD1, RASL10A, FZD6, TASOR, KRT18, PRSS12, EPS15L1, PLXNA3, TMEM41B, MORN5, DCAF8L2, NCK2, KRTAP7-1, ALG12, FOXM1, CDH12, GIPC1, PRRT2, ZNF703, PODXL, RBBP9, MIXL1, KIF21B, GLIS2, PCYT2, AGPAT5, ACOX2, NR0B1, EIF4A3, EPGN, TIGAR, MAFK, CCNA2, FSIP2, AMPH, COLEC12, PITX3, UBL5, ARMC9, CNOT6, SNRNP200, KAT2B, MT4, SBNO1, COQ7, NPTN, NHERF1, PCDHB3, TGFBR3, PRELID3B, PRDM9, CD72, STARD7, SPINK7, CKB, YIPF1, TIMM29, ZNF717, FUBP1, INA, THAP4, GLB1L, KRTAP21-1, KRT13, C9orf50, HEATR6, TMEM154, ADPRM, IFT27, SNW1, TC2N, MED16, SPZ1, OR4D9, CGAS, TMEM50B, TP53I11, FKTN, MIGA1, UQCR10, TEX55, LRP2BP, SFR1, NAA25, POLR3G, IGSF8, PIP, MC4R, PITPNA, PLXNB3, DUS3L, FIGN, DGLUCY, RETREG3, PODNL1, DDX55, PLG, SLC27A5, RBM48, PPP4C, APC2, TMIGD3, NHLRC2, CXCL17, SLC39A7, SERPINA9, F8, C1QTNF4, DYRK2, ZBTB17, RANGRF, ALG2, GPKOW, ADGRL4, ENO3, F2RL3, IFIT2, COL6A2, ANTXR1, ZBTB1, QTGAL, DBP, COG2, H2BC21, APP, YEATS2, NEURL1, DCC, PLEC, APLP1, CHD4, CAPN1, ACTC1, CALB1, ZNF287, COA7, XAGE3, FAM221A, TIMM22, ANAPC11, VPS26B, ELOA2, CACNB2, ARB2A, SMC6, YWHAE, ATAD3B, NOL7, RARRES1, NR2C1, TAF5, TIPARP, DENND11, RAB34, TNFRSF10A, WAC, CFAP47, ZMYND15, SLCO2A1, C6orf141, LARP1B, DDIT3, ATP2A1, SECISBP2, PHRF1, BRAP, MAP3K21, PRELID3A, MDFIC, ZC3H12C, DOK1, MEGF11, DIPK1B, GDF6, KAT8, MYH10, CDH11, PLXNB2, CELF2, CHST8, IFT74, NPR3, WBP11, MINDY1, EMILIN3, ATAT1, FAM114A1, ALPL, AMDHD1, CDH8, TFEC, C1QL3, ANKRD27, TOE1, H1-4, RNPEPL1, C17orf58, EPHA10, DOCK11, ZSCAN21, ADAM11, SUFU, SDE2, COX7A2, XRCC2, FSD1, LZTS1, UBE2R2, ZNF594, EPSTI1, MCAM, ARHGEF17, CDO1, MYLIP, OTULIN, MAPK10, PSPN, HES1, EIPR1, CTBP1, ETHE1, ZBED5, B3GAT2, MZT2B, SLC25A11, ANKK1, GSTA4, CD59, SLC29A4, ACIN1, SLC2A3, TCERG1L, GPR156, RCVRN, CMAS, TMEM54, POU2F3, SSR1, TCTN3, SYTL4, FHAD1, FSTL5, ZNF592, RADX, IP6K1, SALL3, GXYLT1, CMA1, CATSPER4, NEO1, OMG, NPTX1, CTRB2, SART1, ANKLE2, FAM133A, FYB2, EGF, ADAMTS13, ADAR, PRRG4, SAT2, VPS13A, RSPO4, GTF2F1, DVL2, MED31, CIPC, AGAP2, SPATA25, RDX, LTA4H, ALKBH7, CREM, ZNF24, HK3, PDAP1, GUCY1A2, SH2B1, TOR2A, DLG5, CYP2B6, FBXO16, RAD54B, POLR3A, NRG3, ZNF385C, RBP3, ACOT9, CPXM1, HTR3B, ZNF521, CSTF2, LENG1, PLEKHH1, SLC5A6, TMEM134, UBE2O, ADGRF3, RHOB, MRM3, HOXB2, SHMT2, TTC27, ANKRD46, MAP7, FAM13C, OSR1, TGS1, CDH9, USP6NL, MAN1A2, GCG, FLYWCH2, JMJD6, SLC7A7, MINK1, STIP1, ZBTB2, TMEM106B, FAM167A, DENND1B, PAFAH1B1, RESF1, REL, PNMT, AMELX, SRSF10, DNMT1, TUBB4B, SOCS7, KRTAP19-4, PIAS4, TBC1D22B, MIS12, SFT2D3, CCDC148, UBALD2, TOMM20L, POU4F1, ARSA, UBE2C, POLN, NOP14, USP21, KBTBD2, ARIH1, RNF112, SPNS3, CFHR5, MCRIP1, NKAPL, SLC52A1, C8orf33, FGFR4, NAGK, SLC27A3, GID4, SNX32, SMCR8, RNASEH2C, DEFB128, LSM10, SLFN12L, H1-1, ATP2B3, ARIH2, CASQ2, PIAS2, RSL24D1, ERCC3, SETD3, ODC1, ZBTB35, GALNT11, MLH3, VAPB, MRPL43, CHFR, BIRC6, C18orf21, TTLL1, HAL, CT83, CA6, NLRC5, RECK, SMIM20, VPREB3, MCCC2, ZNF230, PLXDC2, BOC, CACNA1A, CAMKK1, ERCC1, ITGA7, TTLL2, HOXB13, GLA, USPL1, ZCCHC8, ZNF398, COL6A5, EIF5A2, C12orf43, CARS1, VPS51, RPN2, SARDH, KCNAB3, SLC16A7, EXOC8, MTHFD2L, MFNG, OR4C46, CTNNA3, TRUB1, STAMBPL1, ELF1, ZNRF2, NDEL1, CDK15, PEG10, ACKR5, BSPH1, SPATA9, EPS8, SERF2, DZIP1L, P4HB, ZBED8, PAPPA2, ADRA2A, ARHGAP40, SLFN5, C19orf12, PAK3, TRIP4, ATP5F1E, SPINK4, COL6A1, B4GALNT2, OXR1, TP73, GEMIN4, HOXC4, CLDN20, GLRX2, TRIM71, NCKAP5, TRIM15, CXADR, NAA38, CACNA1D, WWP1, MAGI3, FGF14, NUBP2, LGALS12, SAP30BP, CCDC81, ADH6, SAGE1, POU6F2, MRPL35, P3H4, THAP3, SLC16A6, ACTR3B, ANKRD55, GNB1, HS6ST3, CYGB, SAMD14, ERI3, LRP1, ATP7B, RBBP4, XNDC1N, H2BC8, TNIK, EIF2B1, PLAAT3, IL16, MRS2, IGFBP6, RBFOX1, PCDH15, DUSP28, MON1A, LDLRAD2, GGCT, PHF23, GLB1L3, HIRIP3, CBX1, MYLK4, FCHSD2, IRF2BPL, KRT4, ASH1L, TSC1, VAV2, FAM135B, PROK1, SNRPC, SELENOV, N4BP2, NRF1, FEZF2, USP34, ACP3, ATP5MC1, MAB21L2, EDAR, TRIM47, CFP, CEBPZ, ARL9, OSBPL6, CECR2, ADAMTS4, MED11, GABRD, ALOX12B, ATP2A2, TEAD2, DSC1, EZH2, NCBP2AS2, CPPED1, AGMAT, LIN7A, DSP, CACNB1, FBXO40, RPA1, AKIRIN1, CIB2, ADARB1, PDHX, WWC1, RWDD2B, BTN3A1, MKRN1, PFDN6, NUDCD2, FGFBP1, GRIP1, KCNN1, NIM1K, RASGRP4, PHLDB1, GEN1, FGFR1, PIANP, ADPRH, GRIN2C, PIGF, GLI2, DECR1, SLC14A2, UEVLD, ZKSCAN7, ACAA1, DYDC2, TBCC, C4orf46, GFER, NOP9, PPP1R7, MYCT1, KCTD14, MACIR, CAPN5, SLC16A13, OR6Y1, ADAMTS3, SMYD4, TAPT1, PHLDB2, ABR, FRMPD3, TYW1, SBDS, TM9SF3, SMS, DCTPP1, ZFYVE16, MAK, ATG4D, GALNT15, ITGB1BP1, FOXL2, MTMR8, PQBP1, ACOT1, SHROOM1, FAHD1, AQP7, NKD2, SDHAF3, SMCO4, DRC11, FAM24A, PTOV1, ICAM3, ZNF676, S100A16, ABHD5, MAGEA11, ABT1, FOXO3, ARPC1A, RRM2, SLC28A3, PTGES, LYSMD3, SLC35A2, CSRNP3, TSNAXIP1, KMO, ENDOG, KIF1C, B4GALT3, TRPV6, MED19, LRRN4CL, REEP2, CCDC122, FES, PLCB3, MYOZ3, SLC16A4, DMXL2, C1QTNF2, CDC42, PTPN9, OR10S1, SCAPER, CNTNAP5, RPF1, CCNJL, PGA5, TPRN, HLX, PHEX, NFATC1, DNAH2, UQCRC1, DNAJC5, MYBL2, ZDHHC1, KCTD9, SATB2, COPS5, KCNK1, TMEM255A, LUZP4, CHAC1, DZIP1, APPL2, POLE, TUBG2, ALCAM, TM4SF4, CPVL, GALNT16, VSTM2A, PAK1IP1, FBXO30, XBP1, USP15, GNPTG, DENND4A, SSX2IP, CTC1, DRC4, IRGC, EFNB3, TEX15, HSDL1, CHDH, DCAF11, GJA8, CIMIP2C, CFL2, TRO, KLF8, CCDC121, SLC41A2, GARIN1B, CYB5D2, KIFC3, PITPNM2, CAMK2A, FBXL7, ZNF524, ANGPTL3, CLDN8, TMEM88, RBM10, AIPL1, FCAMR, GON4L, REV1, RAMP2, ZKSCAN2, LIN28B, MAMLD1, AK3, ELOA, ACTB, PIGV, MFN2, PNMA2, CDX4, LRRC8E, SMO, TSPAN8, MTERF2, IL27RA, KRTAP5-4, CA3, TMEM234, KIF5B, COL10A1, TFR2, IQCC, EPB41L2, RIBC2, SNAP47, WDR81, KLHDC7A, UNC80, MYBPC1, PALS1, HTR6, ADCYAP1, PAQR8, PRRG2, ORC4, COL13A1, NEB, HLA-F, LONRF2, STMN3, CUL2, POP7, MTURN, RAD54L2, CPE, RAP2B, ZNF784, PSMC5, CDK8, DMC1, RPH3AL, PWWP3B, OR2H2, COMMD5, HPCA, RAP2C, TECTB, GYG2, GOLGA6L2, PRDM12, IL31RA, PKDCC, SGCZ, MEF2D, MBD5, LIN54, PPIL1, MARS1, OTOF, WDR62, STRAP, KRTAP5-3, ACAP1, PPTC7, RNF145, NOL3, SCD5, PATJ, ACP6, FSTL4, IL5, NKAIN3, ZNF469, MAPKAP1, AREL1, POPDC3, CPB2, UBE2G1, EFNB1, CXCL16, ZMYM4, NODAL, PTGES3, MRPL40, KRTAP5-1, EXOSC10, HOXA13, BRMS1L, DOC2B, SEC22A, CARD8, OR2J2, QRICH1, NAP1L5, SHD, TXNDC8, FOXR1, CRIP1, PSMC3, ZDHHC13, NXPH3, SNX8
